Paper: PMC8693929
Source: Rummagene, which extracts columns of genes from supplementary tables. Genes are given as human symbols even where the study used another organism, and not in the table's order.

Column: fgene-12-801261.nxml--Gene1
Caption: GBMNC and by AGGrGETOr to analyze, which comprised approximately 1% of the total interactions (**Table 6**)  The calculated p-value for the 20 gene pairs using GBMNC and AGGrEGATOr. p-values in bold font indicate that they are significant. The “Chr” column indicates the chromosome number of the human genome where the gene is locatedCXCL8GM-CSFHLA-classIITRAPFLT-1TNFSF13BICAM1CXCL6AprilIL-6CTSLFOSLFA-1TGF- β 3CXCL12
Genes (13): JUN MMP3 FLT1 CXCL6 IL17A CD80 IL1B CTSK IL18 TLR4 CD28 CTLA4 CCL3

Column: fgene-12-801261.nxml--Gene2
Genes (10): ICAM1 CXCL12 FLT1 CXCL8 CXCL6 FOS IL6 CTSL TRAP TNFSF13B
